Paper: PMC10351880
Gene lists read by software from the paper's tables and supplementary files (Rummagene). Names were converted to human gene symbols, whatever the organism studied; row order is not kept.

Column: v319.xml-Table_1-Protein
Genes (10): CD36, FAS, GLP1R, GYS1, PPARA, PPARG, SLC27A2, SLC27A5, SREBF1, SREBF2
